Paper: PMC12623135
Source: Rummagene, which extracts columns of genes from supplementary tables. Genes are given as human symbols even where the study used another organism, and not in the table's order.

Column: RAF-24-0134.nxml-Table_3-Gene
Genes (11): MKI67 PGR CCL2 PTGS2 TNF RPL27 CCL5 CXCL8 HPRT1 CXCL10 ESR1
